Source: Rummagene, which extracts columns of genes from supplementary tables. Genes are given as human symbols even where the study used another organism, and not in the table's order.

Genes (8): FGF7, HGF, IGFBP1, IGFBP3, IGFBP4, IGFBP6, PROK1, VEGFA
Column: 13018_2020_Article_1553.nxml--Growth_factors
Caption: 15 (GDF-15), and regenerative properties such as growth hormone (GH) were also expressed (Table **4**)  Wound-healing and regenerative cytokines expressed in the formulated Wharton’s jellyWound-healing cytokinesICAM-1MCP-1G-CSFGDF-15NT-4Regenerative cytokinesGHGDNF

Genes (5): CCL2, GDF15, GDNF, ICAM1, NTF4
Column: 13018_2020_Article_1553.nxml--Unnamed_0

Paper: PMC7017504
